Paper: PMC12281869
Gene lists read by software from the paper's tables and supplementary files (Rummagene). Names were converted to human gene symbols, whatever the organism studied; row order is not kept.

Column: 41065_2025_Article_499.nxml-Table_3-Gene_Symbol
Genes (18): MAPT, FDPS, MAPK1, EHMT2, BCHE, CYP3A4, ESR1, ABCC1, GAA, EPHX2, PTPN1, CYP2D6, ABCG2, KDM4E, GBA1, ACHE, AKR1B1, POLB

Column: 41065_2025_Article_499.nxml-Table_4-Name
Genes (10): TP53, BCL2, IL10, IL6, MMP9, PTGS2, TGFB1, CCL2, IFNG, AKT1
